Paper: PMC11344459
Gene lists read by software from the paper's tables and supplementary files (Rummagene). Names were converted to human gene symbols, whatever the organism studied; row order is not kept.

Column: 12944_2024_Article_2253.nxml-Table_2-Gene_name
Genes (7): SPP1, IGF1, BCHE, FABP1, PTGS2, NR1I2, NAMPT

Column: 12944_2024_Article_2253.nxml-Table_4-Gene_name
Genes (5): PTGS2, NR1I2, FABP1, BCHE, NAMPT
